Paper: PMC4927948
Source: Rummagene, which extracts columns of genes from supplementary tables. Genes are given as human symbols even where the study used another organism, and not in the table's order.

Column: BMRI2016-8962180.nxml--Number
Caption: and operation age-matched CI recipients but without implantation were chosen as the control group (**Table 5**)  Patients undergoing cochlear implantation and hearing/speech performance after surgeryCAPC1C2C3C4C5C6C7C8C9C10C11
Genes (8): C12orf57, C2, C3, C4A, C5, C6, C7, C9
